Source: Rummagene, which extracts columns of genes from supplementary tables. Genes are given as human symbols even where the study used another organism, and not in the table's order.

Genes (998): PIK3C2G, RIF1, HIP1, SDCBP2, USP43, KCNV2, FABP3, SPRY2, WNT5A, GSTA5, MT1M, PRR9, CDA, GPER1, EFNB1, PADI3, CEACAM3, RERGL, PKP4, NEBL, NGF, ITGB4, JAK2, SYT16, TMEM238L, RUNDC1, CLRN3, THSD7A, MED15, SEMA4B, UGT2A3, MYLK, SMAD1, ZNF157, PRDX6, SERPINA6, TENT5A, VIPR1, RAI2, MYO1B, MRPL30, FCRL2, SAMD9L, CCDC198, CCL15, SULT1A2, THSD4, VAMP5, FAM151A, GDA, SLC12A1, KRTAP4-1, RDH13, DAO, SGMS2, CES3, VWA7, ADGRG6, ICA1, BACH1, C11orf58, PHLPP2, NLRX1, OR5AK2, PPP3CA, SPTLC3, TCAP, MYO5B, ARL13A, MBOAT2, HNF1B, MRGPRG, PCSK1N, MME, HRCT1, EFCAB14, PDGFA, CDYL, TICAM1, PRR15, PSMA1, RNF148, MLC1, MTMR9, IL36B, TRPC6, ATXN1L, KRABD1, STMND1, PIK3AP1, SYK, TOM1L2, MSMP, MYBPC2, BTBD16, TLR4, CCDC70, UGT1A7, PIP5K1A, PKHD1L1, SHC2, EPS8L1, HSD17B2, BTBD19, CCNYL1, SACK1B, ARHGAP27, SLC22A2, PICALM, UNC13D, AKR7A3, RFX6, RALA, SLC25A34, CFTR, BARX2, SPAAR, CKMT1A, DDO, OR9G1, CCDC148, ASPG, OTUB2, MGAT4A, TBATA, ADAM23, EPAS1, TRIM10, CARD18, DSC2, AMZ1, SLC2A5, EFNA1, KIAA1671, LEAP2, NRARP, PPIC, HACL1, DNASE2, TTC3, ARNT2, ATP8B1, ARHGAP8, SECTM1, RHOH, SYTL4, DSG2, COL21A1, PBLD, SPATA3, CA7, EPS8L3, PDX1, CYP2D6, ENTREP2, ACSF2, LPCAT2, ORC6, RBBP8, KCTD15, CEACAM7, ARHGEF38, GHITM, TLCD2, UGT1A8, SLC24A3, VNN2, PMP22, GPR37, MST1R, ELMO3, KRTAP9-8, TNFAIP2, UGT2B11, CST3, ERMP1, UNC5B, C1orf210, RAP1GAP2, PDLIM7, NT5E, TMPRSS2, TBX3, CLGN, ITGB6, IQCF6, CALHM3, TST, DDAH1, SUCLA2, ACKR5, GCNT4, IZUMO2, GATA5, THRB, PLLP, ID1, RGS17, MS4A8, CRYL1, OTOP3, LRRC74A, PRR5L, SI, ADAM30, TUBA3E, KRTAP9-4, ZNF232, TPBG, CYB5R2, LRRC10B, NEURL3, TFF1, PHGDH, LELP1, AMOTL1, ADGRG7, LSM4, DMTF1, NLRP10, VPS72, EDN1, MALL, PCLO, SAMD13, LIMCH1, CYP26B1, VWA3B, TP53INP2, RAB11FIP1, HTR3E, CA3, CDC50B, TBC1D10A, BICDL2, SLC9A2, ZNF888, MNX1, SPG21, MEIS1, CYP2C18, PATE2, GUCD1, CFAP73, PRELID2, NIPAL3, RAB25, SSC4D, PRKG1, NCMAP, HGD, CASP5, NCF2, ANO5, PRR15L, MCOLN3, KIAA0040, ERICH5, WNT3, GIPR, VILL, KITLG, PTGES3L-AARSD1, DOP1B, ABCC11, GBA1, MAB21L3, HYAL4, AKR7L, NDEL1, DHX35, NCEH1, TSPAN15, NRN1L, ADGB, TRIM40, S100A4, ADCY5, TBC1D30, S100A16, ENTPD6, SAPCD1, VPS35, ALG14, TNFRSF11A, C14orf180, GP6, MAP7, PON2, ARSD, TMEM176B, SPINT1, FAM110C, LCE5A, SPINK4, PIWIL4, DNM1, TNFRSF21, KBTBD12, KAT8, HIF3A, SMIM5, FFAR4, TRIM72, NBL1, SORL1, SYT10, LCN1, DEAF1, ONECUT2, MYO18A, TNFRSF1A, UPK1B, OTULINL, SPIB, RHPN2, KRT15, CPA2, ARGFX, CADPS2, ACTRT2, DSP, CLCN1, FYB2, PRKG2, PTP4A1, ATP8B4, RHOV, ATP13A2, LIPT1, HRK, WNT9B, TMEM169, SEMA3E, ABHD17C, IST1, MCF2L, RHOD, BUB1B-PAK6, LGALS3BP, GMNN, PYDC1, SMIM35, SELENBP1, SPRR2G, AKR1C4, POF1B, ZKSCAN1, DOK4, OR5T1, LGALS3, HIGD1A, KRTAP9-9, FMN2, MT1H, OTX1, EPCAM, TRIM15, MT1E, FGFBP1, CNTFR, FOXA1, SDSL, REG1B, ACKR2, GGT1, G0S2, CFAP65, URM1, TAS2R7, SLC52A3, SLC4A9, GPR143, ZNF804A, KRT76, RAB42, MUC12, OMP, ISX, TMEM63B, PECR, ALKAL2, CAMK2N1, SYT1, DPPA3, GLDN, IL11RA, SP2, SLC25A51, PLXDC2, EEF2K, BTD, SLC20A2, RABEP1, PLXNB2, IHH, CNR2, PHOX2B, NGRN, CDX1, VWC2, CPVL, LYPD8, FABP4, SULT1E1, FTMT, FGL1, ZNF616, SNRPD3, KCNMB2, ADRA2A, SLC30A4, DKK1, MAPK15, SLC5A12, BEND5, C6orf163, ME1, COL5A2, MYOM2, BCAS1, OR14I1, PDLIM1, TRPV1, LGALS9C, PAGE2, PRSS23, ABCG1, TMEM128, MTCL2, FAR2, CRISP3, PRSS22, B3GNT3, MUC5B, ANXA3, FRMD1, MUC13, EFNA5, MDK, SNX30, WDR13, PAX6, CAMK2G, S100P, BASP1, HS3ST6, GAL3ST1, KRT77, TMEM174, ZFR, HMGA2, ARFGAP2, HAPLN2, MFSD12, PAQR8, SLC30A10, HEPACAM2, CDK3, SLC39A2, GPIHBP1, ERP27, HINT3, C8orf34, CELA3B, RDH12, KCNIP4, FBXW10B, BDKRB1, HES1, SDS, KRT12, ZPLD1, LRRC7, HMG20B, NPEPPS, GALNT12, SLC16A5, CA2, CDHR1, IL9, CACNG1, CEACAM6, PTPRH, VSIG2, CAPN14, PROX1, CCL28, SUSD1, DMXL2, XAGE2, MGST2, FOXQ1, OR2T27, VSIG1, EIF3F, TRIM58, LGALS4, MROH9, PDE3A, DLL4, MYO10, GANC, OR5T3, OR51A2, BOD1L2, DGKB, DMRT2, PLEKHA6, KCNJ2, CDC42BPA, CHP2, PANK4, TMEM176A, RGS8, TM4SF5, RNF186, AGBL4, HNMT, PPARG, NANOG, SELENOW, ANXA11, RASAL1, TMEM54, APOBEC1, GDAP1, MRPL14, GPAT3, RBP2, IL18, WEE2, NXNL2, LYZ, MISP, PLEKHG6, METTL21A, EMP2, PCSK6, SLC27A2, WNT8B, LAD1, C5orf52, TLR3, PGCKA1, TMEM87A, PHF19, CALML4, LAMB2, MPST, SH3TC1, NIPA1, NEURL1B, FETUB, IGF2BP2, NAT2, S100A3, CLDN4, MPV17L, STX19, MYH14, LAMC2, KRT19, CIZ1, VANGL1, FA2H, KRT20, PLA2G2C, CLDN18, FLNB, ADAR, ANGEL1, CCDC183, OTOP2, OCSTAMP, DMRTB1, GUCY2F, OSBPL11, CAPN9, CDH23, ANKRD61, LAMB3, DMXL1, ZNF442, S100A6, SOD3, HTR1B, SULF2, C2orf72, CREB3L1, P2RY4, JPH1, EDN3, HTR3B, OR10A6, SLC10A5, PRSS12, MAB21L4, PPP1R3C, STPG1, LPAR1, CSF2, RNF144B, GPRC5C, WFDC2, ST6GALNAC3, PGGT1B, ADCY2, USH1C, UFSP1, MR1, CYP27C1, AOC1, TTLL1, UBE2R2, CC2D2B, COX7A2L, ARK2C, ATP9A, LYPD6B, ABCA10, TSGA10, COL4A6, C4BPA, CEP170B, CD24, NR5A2, PPP1R3E, SNAI2, SMIM19, OAS1, OGN, BDKRB2, PHLDA2, DAPL1, TAS2R9, KLF5, FKBP1A, DUSP18, CASP1, FOXP2, SAAL1, HOXA6, DPP10, PRSS8, TTC6, ID4, KRT23, BNIP2, FOXB2, MMP10, ANGPTL1, MT1B, BIK, CABLES1, OR52E2, NSD2, ATP2C2, RAB27B, IL36RN, OTC, MYEOV, SELE, P2RY2, GUCA2B, GPR55, SOX9, HNF4G, VPS50, PRSS37, RSPO4, CDK5RAP3, INTS8, SRI, MAPK13, RNF223, SOX13, RAG2, PIK3R3, PHGR1, TFAP2E, ACAT1, MED18, GGCT, CDH1, TEP1, RARG, CPA3, TEX15, SOWAHB, CYP19A1, GATA6, KRT13, SLC48A1, CACHD1, CLDN23, TAT, QSOX1, SIPA1L2, MECOM, SCIMP, TRANK1, SLITRK4, KRT36, TPMT, KDM1B, ARL5C, PIGP, TM9SF4, SACK1H, BOLL, OLFM4, REN, SLC6A7, CRCT1, COL4A5, ZNF552, OR51T1, LAMB1, MAPK10, GUCA2A, SCRN1, HSPB1, ACSBG1, NEURL1, BAAT, NEU2, OR51A4, MYO5C, TTC22, KIAA1210, TAS2R42, PATE1, KRTAP9-3, SNTB1, DCC, SLC17A4, EPB41L4A, TRERF1, SRGAP1, GCNT3, RNF152, BRINP3, B9D2, NUDT15, ST14, C10orf120, MGAM2, PRR23C, SCIN, MT1F, SLC14A2, ANKRD40CL, HEPH, CYP2C19, LRRC66, SIRT7, LGALS9B, SMG7, ACSM1, BCL2L2, ADCY7, CPM, OTOP1, CCDC9B, IMPG2, RNF112, MUC3A, PLXNA2, ZNF19, BTBD1, LINGO4, CA4, PLK3, OR2S2, SLC27A5, PPP1R14C, PIGU, B3GNT6, HES4, PCDH8, CAPZA2, ARL11, NCCRP1, C20orf202, ZNF688, TMEM141, CYP2A13, TM4SF20, S100A5, GOLM1, PRSS3, ZC3H7B, GTPBP10, ABCC4, ARF3, SPACA3, ADGRG4, LRRC69, SLC27A3, ISG15, FUT4, CNTN4, RABL6, RDH11, SVIL, AAGAB, LIN7A, HAND1, LIF, FRG1, N4BP3, MRAP2, OR5T2, ACSS3, TLDC2, MT1A, ASTN2, PERM1, MEIOB, ADD3, PRUNE2, DEPTOR, ADGRF1, SLC2A6, TMEM82, TBX4, PKN1, EIF5AL1, VSTM5, HOXA7, GJB6, IMPA1, CRYGS, MYO7B, TEX12, PFDN4, MSMB, IFNE, ARFIP1, DUSP21, KCTD17, ESRP1, KLHL41, KRTCAP3, BANK1, B4GALNT3, CDK18, GCM1, COBL, CCL23, OR10A3, MTNR1A, USH1G, CELF2, CPNE8, HES5, PKDCC, PDE3B, SH3BGRL2, TFAP2A, CLDN3, CPA6, IGSF23, SH3PXD2A, ACHE, ERBB3, CPSF4L, ABCC3, UQCRHL, NKPD1, C11orf87, RPS8, CALCR, OCLN, EPN3, PROM2, SOX30, AGR3, MAT1A, XCL1, S100G, DMBT1, MT1G, TSPEAR, PRRG4, POU2AF3, ANKRD18A, UGT1A9, MYOM1, UGT1A1, MEP1A, ZNF622, NMS, CARHSP1, SAMHD1, SCG3, PRSS36, S100A14, SLC39A10, N4BP1, EREG, TRABD2A, ELF3, ADTRP, CA1, TMEM74B, PTPN13, C1orf74, PTK6, SPAM1, CNKSR1, CEACAM5, MROH2A, LBP, APOBEC3A_B, TMEM45B, DRC3, LURAP1L, TJP3, CCL20, PPDPF, ZNF233, NKX2-1, BTBD3, CITED1, TAS2R8, LRRC4, SSTR1, RBP4, CHRM3, NRTN, FGF4, BEST4, RCN1, OTUD4, RASEF, REEP4, CASTOR1, ERLN, MMP28, SCN9A, TMEM62, HOXD3, OR52J3, BAIAP2L2, PLEKHG1, GRAMD2B, VPS4B, BMP3, NGEF, SLC6A19, MOCS1, SORBS3, TSHZ1, SLC2A14, SDHAF3, FRS3, HR, SATB2, ARHGAP11B, EPB41L1, PTER, CTXN2, SEMA6A, SLC22A7, TMSB10, IL1B, GCNT1, CHST5, CELA3A, KLHL22, FMR1, PTTG1IP, KRTAP9-2, RPL23, GFRAL, CTSE, CDX2, CIMAP2, HOXD4, PPP1CC, GUCY2C, TPM1, SHROOM2, SIGLEC15, DAGLA, WFDC11, MALRD1, CEMIP, PPP1R3A, CDS1, ZNF764, NAPG, GOLGA8H, PTGES3L, RHCG, EXOC3L4
Column: 41588_2026_2755_MOESM6_ESM.xlsx-top1k_proteinCoding_gene-Topic43_Gene

Genes (1000): OR4D2, TCF7, ZFP69B, PIK3CD, EFHC2, MCF2L2, MXI1, RTL5, POLI, CD7, TMEM273, ARID5A, TXLNB, IL17RE, CAPSL, CD48, ASB7, PCNX2, IFITM1, ANKRD44, FES, TMEM204, PIH1D1, TBX21, ELOVL5, IRS2, KNCN, REEP3, PLXNC1, KLHL5, GPR34, ITGA1, TNFSF10, CYLD, LAIR1, RUNX3, MVB12B, ZNF688, C2CD4D, SPG11, BATF, DTHD1, CYTH1, CCNH, ANXA6, KIAA0319L, LAYN, DOK2, CCDC88C, IFNB1, PTP4A2, KRTAP10-11, RCSD1, TMEM91, TBC1D10C, GFI1, MPP7, ZEB1, BIN2, KRTAP10-8, SELENOT, GYPC, PHLDA1, FMNL1, S100A6, LTK, LEPROTL1, MED7, COLQ, CD6, ORAI2, SYTL3, DRD3, SLC38A1, SNX10, ADAM12, ALPK2, PHTF2, FAM167B, LINS1, RILPL2, ZBED4, RAB3GAP1, QPRT, BCL2A1, SIAH3, GNAT2, GIMAP4, KIT, STK17B, MECP2, DPP4, TMC8, EMB, OSBPL7, CD3G, CCSAP, MAP3K5, RBM38, SSBP4, ITGA5, EGLN3, PRDM8, SLC16A6, CD70, SIK3, PRG2, IL32, CAMK1D, ELMO1, RCAN3, ZNF701, LINGO4, NCKAP1L, FBXL8, OPN1MW2, MMP23B, SAMSN1, NABP1, RPS11, ZFYVE28, RMI2, CD3E, SKAP1, IL18RAP, FASLG, NLRP3, XPO7, CLEC12A, RPS6KA5, NDUFV2, CCL3L1, GM2A, C3orf18, ID2, CCDC167, TRIB2, NLRP6, NLRP1, GIMAP6, RORC, LSP1, KLRB1, MBD3L5, ABTB3, ADA, CDK17, NFKBID, USB1, GDF6, VSTM2B, CAMK4, UEVLD, OR2V2, P2RY11, ITPRIPL1, MTX3, TRAF3IP3, PGLYRP2, IL17RA, TTC14, TRPC3, OTUB2, CDKN1B, UST, FAM78A, IL2RA, HS3ST3B1, GFPT2, TRIM5, ELOVL4, CCR4, BRDT, ZBTB25, TMED8, HNRNPUL1, CD101, OR2Y1, CUTA, SIGIRR, TMSB4X, CORO1A, SLC43A3, IRF2BP2, SYNGAP1, CCR7, VCF1, CCR9, TNFRSF9, APOLD1, RBMS1, ABCC1, MZB1, PSMA1, DRC11L, CBLL1, TMEM156, DUSP2, ARL4C, TRABD2A, GARIN3, CSNK1G2, DEK, VIM, MAPK10, HRH2, GNG2, KLRG1, TMF1, KAT2B, RHOH, NR3C2, CORO1B, CCDC184, ADGRE3, ATF7IP, VPS13C, ZPBP2, BCL11B, GPRIN3, PMVK, ITPKB, RASAL3, RASSF2, GYG1, CD47, GPR183, OXT, GALC, GPR68, LPXN, CASS4, RNF125, KRT23, CXCR6, ZBTB16, GIMAP7, MBOAT4, NEK10, OR56A3, FSBP, GREM2, GALM, CDKL2, ZBED2, RRS1, CD4, KCNA3, CFLAR, NINJ2, NRROS, GPR15, HENMT1, PHF21A, AKT3, CENPM, SAE1, ZNF582, SLC34A1, TRAT1, IL2, WDR53, ASAH2B, ADAM19, CARD6, OAS2, C3AR1, DOCK2, EED, CCDC97, BCKDHA, RPS6KA3, PAN2, TNFSF14, KRTAP12-2, RGCC, FYCO1, IFITM5, PROKR1, KCNA6, JAK3, TBXAS1, NME9, M6PR, AHR, AMPD2, CD69, PTPN13, TAGAP, LAPTM5, GPR65, LRRC34, RNF39, ZNF529, GIMAP8, MAST3, SLCO3A1, KRTAP10-10, PRR5, CCDC116, VLDLR, RBM43, PHF19, DDX47, SUCLG2, PTGER4, PCYOX1L, GAB3, EVI2B, MAL, CD3D, SIT1, B3GALT2, S100A5, AAK1, STIM1, PHF11, ATP2B4, GPR82, CD53, ZFP91, CA6, AHNAK, GGPS1, BIRC3, QTMAN, STIMATE, TMC1, TIPIN, EML2, GPR174, PGGHG, EVI2A, S100P, VXN, OR10P1, CD96, GRAMD1B, AKT1S1, PPIAL4A, HIPK2, TUB, ZFP28, PTPN22, RAPGEF1, IL12RB2, NFU1, CCDC107, FBXO9, SLC1A5, EPG5, OR2Z1, PTPRCAP, VAV1, FCMR, DOCK11, PIM2, TMC6, PRR5-ARHGAP8, PIK3R5, LCP1, RTN4RL1, ZIK1, GPR171, KLF12, CLP1, IFNL1, BANK1, CFAP99, TSPEAR, FKBP11, SLC52A1, TRPM1, TMEM117, FBXO48, STAT5A, CSF1, JAGN1, CCR5, MCUB, BOLA2, ICOS, MATK, CARD16, DUSP5, PIANP, HIPK1, FREM3, RAC2, RAB39B, FXYD5, GABPB1, PSMC6, PBXIP1, C1QTNF3, GNPDA1, HNRNPLL, RHOG, CCL5, IL17RC, PPP1CB, BHLHE40, REV3L, CRIP1, CEACAM21, ZNF671, SLC2A3, ARHGAP10, COL5A3, ABRACL, AMZ2, TNF, KLC2, PER1, CMTM1, CD2, WDR86, TRAF2, ALDH1A2, MX2, ADGRE5, RTL3, PCDHGA1, NAP1L1, PRKCQ, VAMP2, FAM50B, HDAC2, IFIT3, TAS2R10, HIVEP2, RALGDS, SMC1B, DGLUCY, RASGRP2, BICDL1, COG4, AQP3, SH2D1A, NEFM, RBKS, SORL1, IL23A, SCML4, FLNA, CD274, MISFA, CXCR4, ITGB2, LY9, RNF126, PTP4A3, CD82, TIFA, PHYH, KLF6, LRRC37B, ITGAL, OPN1LW, PDCL3, HACD4, P2RY10, PFKFB3, SLC17A3, TGFBR2, SNX25, NCK2, STAT4, XAF1, TNIP3, PLEKHF1, CEP85L, APOL3, CCDC28B, ELK3, ATF7IP2, STAT1, ZNF382, SPAG7, IFNG, LIMD2, NUP153, NR1D1, NFKBIZ, PELO, ST6GALNAC6, DNAJC18, MGAT4A, LAT, SLC7A5, ERN1, IRF4, ZDBF2, TGFB1, ALDH4A1, ANGPTL6, STON1-GTF2A1L, TTC39C, GBP5, POMT1, PIPOX, CARD8, PYGO2, SYNPO2, AGO4, UBXN10, PPP1R3F, TIPARP, FOXP3, CARD11, LZTS1, PCDHGA4, JMY, ZNF267, CLDN22, CD247, IFFO2, SPRY1, IL19, ADAMTS17, DNAI2, CCL3L3, NKG7, CD52, DNAH8, PHACTR2, OR1K1, SRGN, PLCB2, TXNL1, PSTPIP1, RNF168, PDIA4, IVNS1ABP, MYO1G, NFATC1, SH2D3A, LDHC, LRRC46, TNIK, ZNF154, CHI3L2, ERP27, SELPLG, TTF2, PROK2, PIM1, SP110, CMTM3, STKLD1, ZNF784, MMP9, ZC3H12D, IL26, RNF149, TC2N, TSHZ3, ECSCR, INPP4A, FURIN, UBXN11, SNX20, JAML, NR3C1, GIMAP5, PNKP, NDRG1, HCLS1, DENND4A, SH2D3C, KRTAP12-3, STK10, AGPAT4, EVC2, TNFRSF25, SF3B3, IL7R, STAT5B, ODF2L, RFTN1, DMGDH, THEMIS, BACH2, CREM, IL12RB1, CD200R1, RARG, ANXA2R, PIGX, AHSG, PRNP, FLT3LG, TBC1D5, SOCS1, SUSD4, XKR6, PRR7, FAS, CLN5, SLC16A7, NUP210, CXCL17, ASB2, PLCG1, RUNX1, PREX1, SPATA13, DYNC2H1, DNAAF2, ZNF239, INPP5D, CDCA4, PDZD2, ENTHD1, GADD45G, RIPOR2, ARL6IP5, CD72, PPP1R16B, UBASH3A, DHRS3, SLFN12L, MDFIC, ICAM2, IQGAP2, FYN, SNRNP200, IL21, IKZF1, RHBDD1, LRP12, SLC75A1, THBS4, IL23R, ADAM8, ZNF569, WDR7, OGT, PRR4, DOCK10, RAB8B, TMEM71, CTU2, KCNA2, SYTL1, ZNF570, MBNL1, GNA15, MCC, OR2L13, TSPOAP1, ACTL9, RGS1, PDCD1, ZIM3, LAX1, ANP32E, PRRC2B, COL5A1, MAP2K1, ANTXR2, MYL4, ARRDC2, AP4E1, FHL1, PTGER2, TUBA1A, APBB1, PARP8, CRYGN, SPINK2, ASB8, PBX4, MCOLN2, LOXL1, UCP3, MPZL3, UCP2, CCL20, TMEM131L, SLC9A5, NEIL3, LTA, HELZ, CLDN24, TEDC1, OR56A5, MRGPRX2, NECAP1, IL3, IL10, BRD1, RASGRP1, SIDT1, DHRS12, MKLN1, SYNE2, GIMAP1-GIMAP5, KCTD16, TNFAIP8L2-SCNM1, GZMA, HIC1, RFX3, ORAI1, ADAT1, SPDYA, SHISAL2A, AP3M2, CHST11, HLF, THY1, STX1A, SLA2, SMCO1, GATA3, CCR2, TIPE2, TMEM167A, CLEC7A, GTF3A, ARL3, PCDHGA2, ATP10A, HEG1, IL22, RB1CC1, ST8SIA4, INSRR, CEP19, IFI44, LRRC63, SFXN2, GRAP2, TMEM231, GPR25, ADHFE1, PAG1, SERP1, GOLGA8A, ZNF333, CXorf65, ALPK1, MORN3, TMEM60, LZTFL1, SLAMF1, ANXA1, PRKCB, SFMBT2, SURF4, TNFRSF1B, RDH8, PRPF38B, LRRK2, HERC6, LIPC, GIMAP2, TFAM, TEX48, RTP5, RNF213, IFITM2, LBH, HCST, ARHGAP30, RPL37, ANXA4, EFHD2, ARHGAP45, NCALD, MLLT11, SASH3, NEDD9, RRM1, ZNF831, LST1, OR2L8, SH2D2A, CHMP7, FNBP1, CD44, IFI44L, SPOCK2, GBP1, FBXO45, HOXB2, ZNF654, IRGM, CA10, REDIC1, IKBKB, PTPN7, ZAP70, CFAP54, ZNF764, IL2RG, NAP1L5, LRRN3, ITM2A, ST3GAL1, LRP8, CHD1, PDE3B, SPAG1, JMJD1C, ZNF683, CDC27, ZFP36L1, SLFN5, GNAO1, CHST12, ARHGDIB, ST8SIA1, CCDC42, MYO1F, RGS14, CYFIP2, GPR150, FGD3, EIF5A2, KIF5C, IFNA21, LTB, HERPUD2, CD28, CBLB, PRR29, MYC, COMMD7, FSD1, TNFAIP3, TBL1XR1, GRPEL2, SAMD15, TMIGD2, MAF, CRY1, TNFRSF4, PPAN, CEP112, WNT1, BTBD19, GTSF1, TNFRSF18, DLEC1, MRPL10, DUXA, IL27RA, C16orf54, CDC37, OR4D1, RNASET2, MCAM, SF1, CD40LG, EVC, FNDC9, NCAPH, LCP2, ITGAE, MCFD2, MEAK7, SLAMF6, STN1, GPR18, TRIM69, NLRC3, LRRC8C, KRTAP12-4, DDX39A, ZBTB1, APOBEC3H, ATP5MG, RASGRF2, CYSLTR2, CCNI, PPP1R2, STK4, C10orf90, RNF166, NCR3, TNFSF8, YPEL4, MYO5A, CTSC, RGS10, STOM, PCDHGB1, ANK3, MYBL1, DAPP1, ATP5PO, PYHIN1, MED12, DYNLT1, CSK, YIPF5, PKM, GIMAP1, PPAN-P2RY11, ARAP2, SIRPG, UBA3, HMHB1, S1PR4, CYP4F22, TMPRSS3, SATB1, MAP9, NFE2L3, SPEF2, ISG20, ANKRD12, C2CD4A, ZCCHC18, CALY, APOBR, CD226, QKI, STX16, MRPL1, DAW1, XRCC4, PIGV, P2RY14, TANK, CERK, SNTA1, TESPA1, PDCD4, LRRC8D, CNIH3, SAR1A, OXCT1, GCN1, ABCD2, MSC, ACSL6, BCL6, CLEC2B, CLN3, TMPRSS6, C10orf105, RIBC2, PAK2, PCBP3, TSPAN5, ITGA4, TNFSF13B, XPOT, DEF6, SARAF, CD200R1L, STON1, ZC3HAV1, TMIGD1, WHRN, TRAF1, SCX, CNOT6L, CYP2F1, CSF2, CTLA4, RETREG1, LCK, CALCB, GLCCI1, SPN, OSM, SPP2, ARHGAP31, CLEC2D, AGAP2, TMED5, SNRPB2, NPBWR1, ADPGK, TRPV2, ITGB7, NTRK1, ATG16L2, NOD2, CCDC30, LONRF3, CDC42SE2, IL17A, TRMO, C1orf162, CST7, TNFRSF8, SYTL2, GPR132, ACTA2, PDE4A, APBB1IP, PTPRC, GLIPR1, CD5, GSDMD, FNDC7
Column: 41588_2026_2755_MOESM6_ESM.xlsx-top1k_proteinCoding_gene-Topic44_Gene

Genes (997): MCFD2, NT5E, MYCBP2, MAP3K5, PARVG, HCST, SNX1, ARHGAP42, OPRL1, TCL1A, IRF8, FAM78A, PILRB, FBXO41, EGR3, LNPEP, COMMD8, GALNT6, RNASE6, MS4A1, PRKCE, SP110, UBXN11, ZNF626, GM2A, RECQL5, PLEKHM2, DDIAS, TOLLIP, LBR, E2F5, NFATC3, JAZF1, LRRFIP1, ARHGEF1, NPBWR2, TMEM163, TENT5C, ZBTB10, RASSF2, DENND2D, P2RX5, ZNF566, CA11, C22orf15, ZNF165, CNR2, TACC3, CLCF1, CEPT1, ARRDC2, EVI2B, RABEP2, ZNF19, LARGE2, SLAMF1, UCP3, GCSAM, TMC6, DRAM2, PGAM2, CCSER1, RAB30, WDR54, PLD5, TIPE2, SSH2, TKTL1, ZFP28, LCN8, SETBP1, KRTAP9-6, INPP5D, KRTAP4-7, SLC2A3, CELA1, USF1, ZC3H12D, IFNA8, FADS1, SYK, CENPC, REPIN1, MAP9, JAM2, IL21R, GPR174, PRKD2, ZNF726, CLCN4, MAST3, CAPN14, TBC1D1, SERHL2, DACT1, MMP17, CD19, DIPK1A, IL22RA2, PRM1, GAPT, NDUFB7, S1PR1, RFTN1, SLC17A9, LTA, TMEM71, CYBC1, ATP2A3, CD1A, SLC4A8, MTSS1, KCNA3, GORASP1, ZNF253, ITGAM, SNCB, ZIK1, CNPY3, DTNBP1, ADGRG5, TSPAN32, TRAF3IP3, ABHD15, SPI1, ESAM, LST1, ZNF737, ALOX12B, RIPOR2, SWAP70, SYPL1, FXYD5, GNG7, CD48, CEP85L, NRCAM, C11orf21, CSHL1, VPREB3, PLEKHA2, FCRL3, PTGIR, PLCG2, ITPKB, TESPA1, LRRC8D, FLI1, TGFBR2, LCN6, SERF2, CCDC141, CLEC2D, ISLR2, BEND5, VPS37B, BAALC, NIPAL4, BID, BAG2, TNNI2, PPAN-P2RY11, CALHM6, MARF1, FCMR, CEP126, VENTX, SLC38A11, CLMB, DUSP2, COL19A1, DNMT1, SHISAL2A, GNB4, ZNF382, RACGAP1, CA2, POLD4, PRKCB, ZNF582, LCN10, CHD1, AKT3, PARP8, BLK, RPS6KA2, TSPYL5, DAXX, PTPRC, QTRT2, SHMT2, NTN1, EVI2A, KCNMB3, MYC, OTUD1, PSD3, DCK, CEP112, ADGRE5, ATF7IP, PPAN, TLR10, KLF12, SUSD3, ARL11, LRRC37A, PLCL2, OR2L13, MS4A6A, GIT2, CACNA2D4, PLEK, MOB1A, PEX16, VAV3, RIPOR1, TMEM129, ZNF667, FIRRM, HAMP, BTG1, MPEG1, MILR1, QKI, ACAP1, ACP5, DPPA2, EFCAB5, PDE4D, GNB5, FGD2, FCGRT, KLF2, IFI30, ZNF154, NKX6-3, ZNF70, ZNF416, STAP1, ZMAT3, LPXN, KRTAP4-2, CD79B, RHBDF2, GLIPR1, TADA3, C12orf42, LY86, TUBB6, KCNH8, LYVE1, ADAM19, LMO1, USP4, IFNLR1, HLA-DRA, DEFB129, NEB, SLC2A6, EHD3, ZNF578, ZBP1, TKTL2, MAN1A1, ARHGDIB, DPPA4, ZNF23, USPL1, ZNF608, TMEM131L, EPDR1, CD40, NR1H2, TFAM, TANK, IFIT2, KBTBD7, ADORA3, N4BP2L1, TRIB2, SH2D3A, OR6C70, KRTAP4-3, SARAF, LRRC8C, TNFSF13B, CYTH4, CCNG2, FCRLA, GSN, CNKSR2, CD37, RCSD1, OXSM, HLA-DQA1, KCNIP2, INPP5A, SNTB1, CEACAM21, CDHR4, NNMT, TMEM156, HLA-DMB, SORL1, SUSD6, TMEM243, ST3GAL5, GALNTL6, ANKRD33B, MTMR6, SIT1, ZHX2, GBP4, HRG, SYVN1, ZNF860, RNF135, SEMA3D, BTLA, NIPA2, OR10T2, TMEM138, INKA1, LILRA2, GGA2, CALCB, ADAMDEC1, ADAM28, CAMK1D, DEXI, CR2, RPS11, CD209, CD1C, CCDC13, SMC6, STIM1, SDK2, ANGPTL5, ARHGAP22, LAPTM5, PARP14, SDE2, KCNC3, ZNF256, NUBPL, WDFY4, KRTAP4-9, KRTAP4-11, CCDC69, CIMAP3, CFAP97, ST8SIA4, LRRC27, STK17B, SPIB, NOTCH4, PRR16, ARL10, F13A1, KBTBD8, ZCWPW1, BLOC1S2, RAB4B, SAMD15, C2orf81, MS4A7, SLC44A2, DAPP1, CD44, CD83, ZIM3, IFNA1, TSPAN33, NAGK, MYO1G, SCML4, CHIT1, ZEB2, ST6GALNAC6, SH3BP5, DNAJC10, GPR82, CLIC4, RHOH, ATM, TTC14, TBXA2R, AEBP1, CD1B, CLNK, ZNF569, CCL4L2, S1PR2, ZNF107, CYB561A3, IQSEC1, RP9, NGLY1, PIK3AP1, MAP3K2, CHML, MDM4, SIGLEC6, GPM6A, PDPR, QSOX2, PPP1R18, CEP135, SKIL, SLC16A4, WNT16, PRKACB, RANBP10, TMED8, ELK3, PDE7B, C11orf24, CLEC4G, SH2B3, HIGD1A, FAM43A, ABCB4, C9orf72, GYPC, TSPOAP1, NEDD9, ORAI2, VN1R4, NDE1, HLA-DOB, CYFIP2, ANGPTL6, CYBA, CARD11, SH2B2, OR5A2, SELPLG, BCL2A1, KRTAP9-7, SP140, LYL1, MBNL1, UCP2, IRF4, SELENOO, HK2, FAM177B, RGS19, TPST1, SORBS3, B3GNT7, RAC2, ITGA4, VAV1, C1GALT1, IL6, ZNF772, PIGX, LFNG, NETO1, PIK3CG, ADD1, KLF7, NEIL2, MS4A4A, CCDC88C, SLC15A3, C16orf54, CD22, ARHGAP30, KMO, GPR17, LAIR1, PIK3R5, GSAP, SLC39A10, HLA-DRB5, FGR, MAP4K1, DHTKD1, CDCA7L, YBX3, SIPA1L1, IFNA2, TUBA1A, MMP7, ST6GALNAC4, SCIMP, IL12B, ZNF135, ZSCAN1, HLA-DPB1, PHF19, SASH3, SMAP2, CD74, IRS2, LY6E, UTF1, PRAG1, EIF4E1B, FADS3, CCDC88B, PIANP, CCDC102A, TNFAIP8L2-SCNM1, CTSZ, NRP2, DSCAML1, CD72, CCDC62, SLC16A6, SLC26A4, ASPHD2, ITGB3, PPP1R9B, STX7, GTF2I, CD69, ETFBKMT, TRABD, IKZF2, EPHB6, HLA-DQB1, ALOX5, GOLGA1, SH2D3C, MYL4, ZNF418, ZBTB18, P2RY12, FCER2, UHRF2, CDC37, MLH1, SPOCK2, P2RY10, HHEX, WDR74, OR2A4, ATXN3L, ATP6V1E2, LIMD2, TNFRSF13C, LTB, SMIM14, ZNF791, ARPC4-TTLL3, AUTS2, REL, SLC15A4, BEND4, ZNF229, CDH12, BACH2, CD38, ITGB2, PRDM8, TBC1D5, HAUS5, PRKRIP1, SIDT1, DENND4B, NCF4, SLC9A7, COMMD10, COBLL1, FCHO1, SATB1, CHL1, ST6GALNAC3, DIPK2A, SYTL1, KRTAP16-1, CFAP126, RETREG1, ZNF439, ANXA2R, CCDC6, SESN3, PARVB, HYCC1, TRAPPC5, FBLN2, SNX10, HCAR1, INSC, CLPSL2, HS3ST1, ZNF540, CCDC187, TCF3, TMF1, ZNF492, RNASE10, BPTF, CD52, ERP27, SDHAF3, EBF1, PIK3CD, LMO2, PELI2, ELMO1, OR2T27, CHST2, PDLIM1, PILRA, YPEL5, TMEM154, TESK1, MYBPHL, LILRA4, CHST15, ZNF471, CD24, DNASE1L3, FMNL1, FCHSD2, NWD1, ZNF318, CLCN7, UBE2E2, CORO2B, OR7C2, MZB1, AKR1B1, AKAP19, FCRL2, CR1, CLEC16A, KIAA0040, TBX21, AP1S3, RHEX, NCKAP1L, ADARB2, BOLA2, MS4A14, KLHL5, CHST11, LRRC34, MANBA, MTG1, ARPC4, ZEB1, HLX, SLC6A16, HLA-DPA1, DCHS2, CALCA, TAL2, MGP, KRTAP4-12, GRK3, AP1B1, THRB, C1orf162, RUNX1, HMGB1, DIRAS1, MS4A12, IRF5, TEX28, EIF3K, IL12RB1, KRTAP17-1, VNN2, FYTTD1, TNFSF8, LPAR5, NUP160, HMCES, APBB1IP, OR14I1, TGFB2, EFCAB13, OXT, DOCK11, NEIL1, UMODL1, BIN2, IGSF6, SYN3, OGFRL1, PTK2, TRAK1, OAS2, AFF2, CMSS1, PKD2L1, FCRL1, FFAR1, CREB5, GPR18, CIAO2A, KRTAP4-8, CD79A, SLCO5A1, CD53, AGBL5, ACY3, WNT10A, RTN4IP1, DGKD, ZPBP, SLC12A6, N4BP3, ARSG, CLEC17A, FAM111B, IL40, CNR1, KRTAP29-1, BCL11A, PBXIP1, VN1R2, GPR132, SPG7, SLC2A1, HTR3A, SLC25A19, WDR17, SLAMF6, ZNF385A, CCL17, KCNG1, FOXP1, RHO, MOB3A, JAM3, DPEP2, PLEKHO1, PRM2, OR6P1, GUCY1B1, TNFSF4, LILRB1, PREX1, TSPAN13, S1PR4, SEMA7A, MICU3, ZNF157, MSGN1, SYCP3, NCR3, GPX7, MCEMP1, KHDRBS2, PCDH9, RNASET2, LTA4H, CD55, ABRACL, DENND5B, LSP1, ZNF516, PRCD, MAP2, KIAA1191, COL9A2, LCK, RALGPS2, COXFA4L2, CLEC4A, NCLN, IRS1, CKAP4, CENPM, OR2L8, NLRP1, TSPAN3, ZNF354C, DEF6, CCR7, DLGAP3, OR7E24, SYNGR1, CLEC2B, ITPR1, HCLS1, PIP5K1B, CXCR4, ENTHD1, PXK, LY9, PSIP1, NUDT17, NR3C1, CD180, MATN1, LILRA1, SCD, DNTT, LAMP3, DUXA, POU1F1, GRAP2, UNC93B1, TBC1D10C, LILRB2, TAS2R39, KCNA6, TCTN1, SAP30BP, WDR87, MEPCE, SNX22, DMXL1, PLEKHA1, GH1, RASGRP2, TNFRSF17, ADAM8, DOK3, PVRIG, HCK, ALG13, PKIA, DOCK2, POMC, RELT, LRRC39, OSBPL8, IKZF1, KLHL14, NPAT, ARHGAP24, BCL7A, SIGLEC10, RIC1, CLK4, PNRC2, ISG20, OR10X1, PECAM1, PTPRCAP, TAGAP, CD1D, EMB, ARID5B, ABCA7, LRRC37A2, HLA-DRB1, ADD2, ATG16L2, SC5D, HLA-DOA, RGL3, TMEM140, MKLN1, EPM2AIP1, TRIM22, ZNF835, MAML3, PLEKHG1, SNX2, TNF, KCNA5, CXXC5, BIRC3, LSM7, MED6, SLC16A7, TTC3, NR4A1, SELL, PPP1R16B, ZNF534, TCL1B, TTC9, XKRX, ZNF570, TRIO, HSF5, NAB2, TSNAXIP1, HTRA4, PTPN22, TP53I13, ANKRD11, DRD3, RB1, OR1A2, OMG, TLR9, PPFIBP2, CYBB, GRAMD1C, P2RY14, MMD, ACSS1, CD248, ARPP21, MYBPC2, AMZ2, ADA2, PAX5, NBN, PTPN7, TREML2, SGCA, PLEKHF2, P2RX1, SNX20, CARNS1, MCUB, RIC3, ZNF671, CXCR5, CSK, CHMP7, WNT2B, RHOQ, CYSLTR1, ARHGAP39, ZNF677, CORO1A, PMEPA1, PDE4A, ST6GAL1, VPREB1, TMC8, NFATC1, ATF7IP2, SCN3A, ANGPT2, NCF2, CIITA, NEMP1, ZNF529, HBG2, LYN, EDEM1, ATP6V1G3, CBFA2T3, RBM38, IGLL5, ZSCAN18, DEF8, PRND, UGT8, TYROBP, GABBR1, STK32C, TAPT1, OR9A2, DBNL, FCRL5, RHOG, NFKBID, NRROS, LBH, FZD2, RASA3, LKAAEAR1, UST, SIGLEC5, PRDM2, LDOC1, FAM187B, SIGLEC14, TLR7, VCPKMT, DRC7, KCNQ5, DENND3, BCOR, PLXNC1, LRRC32, SLAIN1, NIN, ZNF736, ZNF486, PPP1CA, REEP5, CNOT6L, ARK2N, IZUMO4, ICAM2, GDI2, DTX1, PARP15, PIGP, RAB12, CCL3, AFF3, SHISA8, PLD4, MTMR1, TCP11L2, SIPA1L3, SLC38A1, QRSL1
Column: 41588_2026_2755_MOESM6_ESM.xlsx-top1k_proteinCoding_gene-Topic45_Gene

Genes (794): PPARA, PPARD, ZNF219, ASCL2, ARID2, NFATC2, NEUROD6, BCL11A, SOX18, HMGA2, NOTO, HSF2, SOX14, ATOH8, SOX5, IRX1, TEAD3, PAX2, FOXD4L4, HOXD9, WT1, SP4, HOXC11, BCL6, TP73, ZSCAN4, HES2, RHOXF1, HOXD4, FEZF1, POU4F1, ATF4, TGIF1, RREB1, MESP1, HOXD3, SMAD9, NR2F2, SP8, FOXJ3, PAX9, CREB3L4, NEUROG3, FOXP4, LBX1, FOXD3, ZNF32, ELF5, CDX2, AP5Z1, GCM1, NEUROD4, NR2F1, EPAS1, SP9, FEZF2, RXRB, GSX1, DLX1, POU2F3, RELA, MYB, IRF7, KLF14, NANOG, ONECUT3, DPRX, DLX6, RUNX1, TBX3, MITF, E2F5, NFE2L1, ONECUT1, KLF15, ZNF333, TFAP2E, IRX5, BATF, SCRT2, HOXC12, ALX4, ARID3A, TFAP2C, CEBPZ, ATF2, TGIF2LX, CDX4, DMBX1, HOXD11, SNAI1, LHX2, RXRA, TCF7, MYBL1, PAX8, FOXD4L5, E2F3, DDIT3, SOX10, NFIC, BARX2, MYCN, CREB1, NR6A1, BRCA1, LBX2, PAX6, HIC2, FOS, CEBPD, TBPL2, SIX4, ZNF263, CREB3, TBX1, TBX4, ESX1, POU3F3, NFYA, UBP1, OTX1, USF1, NR2C2, ZNF202, BBX, HSF1, FOXE3, MEIS1, STAT5B, NR2C1, IRX4, TCF4, BCL11B, EGR4, DMRT2, MIXL1, NFE2, ARID3B, MECP2, E2F7, TWIST2, EOMES, HOXC6, ETV2, OVOL1, ZHX1, PBX1, HOXB1, MEF2D, TCF15, HES1, LEF1, ETV3, HAND1, HOXA6, ZBTB42, ETV5, TFCP2L1, HOXA4, NHLH1, RFX8, JUND, IRF8, HHEX, GATA5, FLI1, HOXD1, KLF2, TCF7L1, SMARCC2, MAFA, NR5A2, HNF4A, GATA4, MEOX2, NRF1, FOXK1, ZNF232, ATF6B, FOSB, IRF1, LMX1B, HOXB8, SIM2, POU4F3, MSC, ARID3C, PRDM1, HOXD12, HDX, ESR2, HSF4, SRY, ALX1, MTF1, BSX, LHX1, MLX, POU6F2, HOXA7, RFX3, KLF1, DBP, KLF7, RARB, HOXB6, TFDP2, ZBTB6, NFE2L2, ETS2, RFX1, PTF1A, KLF11, FOXP1, TOPORS, TWIST1, ZBTB49, ZNF589, GABPA, NFAT5, EN1, RFX4, IRF4, HES4, HIVEP2, ESRRB, MAF, FOSL1, BACH2, POU6F1, GSC2, GLI1, DUXA, GMEB1, TFAP2D, BHLHE23, ONECUT2, POU2F2, SOX12, CBFB, NEUROD2, ZBTB33, NOBOX, E2F1, CEBPG, JUNB, FIGLA, GBX1, TGIF2, SPIB, FOXD4L1, ELK3, GLIS1, HMX3, DMRTC2, KLF3, FOXD4L6, FOXN2, RORA, ZBTB7B, SP5, CDX1, HOXB5, MAFF, GATA2, PAX4, GRHL1, SOX15, FOXD4L3, SIX5, ARID5A, FOXI1, SHOX, PHOX2B, NFIX, NFYC, NR1D2, MNT, ZKSCAN4, HOMEZ, DLX5, HOXA2, NFATC3, NFKB2, HEYL, NEUROG1, KLF6, FOXI2, TCFL5, HES5, TBX19, ETS1, EBF1, GATA6, HEY1, CTCFL, TFDP3, PITX3, ZFX, TFCP2, CUX1, ETV1, FOXD2, THRA, ATF7, TFEB, DMRTA2, PLAGL1, ZIC1, ZKSCAN3, DUX4, CDC5L, OLIG1, ID1, RORC, TCF23, HMBOX1, FOXN3, TERF2, JDP2, EGR3, NR4A3, USF2, MEIS2, HOXD8, ZIC4, LHX5, EP300, BMAL2, FOXC1, TEAD4, TBXT, HOXA5, LYL1, ATF3, TP53, AHR, MYPOP, BHLHA15, POU5F1, IRX6, HLX, ZBED1, INSM1, HESX1, HMG20B, PDX1, TCF7L2, PLAG1, THAP12, NFIL3, PBX3, BARX1, SRF, CREB3L2, ID4, SP7, RBPJ, HOXB2, IRF2, MESP2, HOXB4, TBX21, ZNF148, MYBL2, EVX2, SOHLH2, SNAI3, BACH1, HOXA13, LHX4, PITX1, HNF1A, PAX1, ZBTB4, REL, RARG, HSFY2, SPI1, FOXM1, KLF13, VSX2, PAX7, MSX1, BARHL2, PKNOX2, NKX1-2, HEY2, NR2E3, SOX17, TCF3, ISX, OSR1, ZNF683, RELB, POU1F1, IRF9, FOXD1, ZSCAN16, BHLHE40, RUNX3, OLIG3, MYF5, NFE2L3, HAND2, KDM2B, SMAD3, SNAI2, TEAD1, MAFB, ZFY, BCL6B, ARID5B, SOX30, CREB3L1, SIX3, ESRRA, ZBTB47, XBP1, HOXB3, ESR1, NRL, TBX18, ELF4, TLX2, MLXIPL, ETV6, PKNOX1, FOXA3, STAT3, DLX2, EHF, GSX2, EMX1, KLF16, ZNF691, ISL1, FOXP2, ZNF282, MNX1, ZBTB1, POU3F1, HNF4G, ELF2, POU2F1, NHLH2, ZNF281, HOXD10, KLF10, VAX1, GLI3, FOXA1, LHX8, TCF21, PRRX2, CEBPB, ZEB1, ETV4, NR4A1, POU3F4, TFDP1, MLXIP, CEBPE, FOSL2, SP2, HOXA3, FOXD4, TFAP2B, E2F4, FOXA2, OTP, TBX10, ZNF410, HINFP, PAX3, RORB, RAX2, MYOD1, HOXC13, NR1I3, SMAD1, NR1D1, CREM, ERG, YY1, ZNF784, TLX1, TET1, EGR2, GATA1, SIX2, HOXC5, MAZ, NR2E1, SMARCC1, ID3, GMEB2, SOX3, ZBTB7A, DMRT3, JUN, PAX5, NAIF1, FOXF1, BMAL1, PATZ1, PRDM16, TBX15, ZNF740, ZNF384, TBP, HOXA1, ZNF76, KLF5, PITX2, STAT1, NR1I2, MEF2A, VENTX, CLOCK, IRF6, ZKSCAN1, FOXK2, NR3C1, ZNF423, YBX2, SCX, SIX1, LHX6, ARX, ZSCAN10, FOXB2, IRX3, TBX20, ZIC5, CENPB, FOXS1, YBX1, HES7, ZNF354C, HOXB13, NFYB, MECOM, TBX2, ZBTB14, SMAD4, BHLHE22, IKZF1, SREBF2, ZSCAN26, RUNX2, FOXG1, FOXH1, SOX11, RARA, NR5A1, E2F6, TBR1, FOXO3, SREBF1, CUX2, ASCL1, MXI1, YY2, ZBTB7C, GBX2, BPTF, DMRT1, NPAS4, ZNF350, REST, FOXO4, GSC, ELK4, DUX3, ATF6, SOX4, SP1, PBX4, LHX9, TLX3, PPARG, SPIC, GATA3, FOXQ1, HIC1, CEBPA, FOXJ2, FOXF2, GLIS3, VAX2, POU4F2, HNF1B, IRF5, HMX2, ZNF35, ALX3, FOXO6, NFATC4, STAT5A, HOXB9, VTN, AR, SIX6, FOXO1, MAFG, SOX2, MYF6, NPAS1, ZBTB3, SOX7, GCM2, NFATC1, ATOH1, NEUROG2, NR2F6, HIF1A, TBX22, FOXB1, BHLHE41, NFIB, NR1H2, SMAD5, ATF1, MEF2C, KMT2A, YBX3, LMX1A, FOXL2, TFE3, HOXA9, SP6, MYCL, MGA, HOXA11, NR1H4, FOXC2, DUX1, BATF3, CRX, IRX2, NEUROD1, SPZ1, SMAD2, HLTF, SIM1, ZFP42, ATOH7, EGR1, LCOR, MAFK, AIRE, NR4A2, RFX5, SOX6, HSFY1, TCF12, RFX2, LMO2, MBD2, ZNF75D, TFAP4, HIVEP1, ZNF274, ID2, KLF12, THAP1, HOXC9, SOX13, MEOX1, STAT4, TP63, CREB5, HLF, EN2, PRDM4, VDR, RFX6, LIN54, DLX3, MEIS3, SOX21, KLF4, MSX2, ZFHX3, SOX1, GFI1B, SHOX2, ELF1, ARNT2, HIVEP3, ARNT, ATF5, ESRRG, SOX9, FERD3L, FOXE1, ZIC3, TBX5, HBP1, TAL2, GLI2, ELK1, OLIG2, ZBTB12, KLF8, HOXC10, TAL1, AHRR, MYC, NFIA, RFX7, MEF2B, DNMT1, PROP1, ELF3, PROX1, NFKB1, CPEB1, KLF9, SCRT1, DBX2, MZF1, SP3, HOXC8, ZBTB18, ETV7, FEV, ZNF713, OTX2, MYRF, TGIF2LY, RAX, ZNF143, VSX1, ISL2, NR3C2, RXRG, PHOX2A, CREB3L3, EMX2, PBX2, GLIS2, NR0B1, EVX1, THRB, ERF, LHX3, BARHL1, E4F1, ZNF524, ZNF652, DRGX, IKZF4, SPDEF, POU3F2, DLX4, CTCF, PGR, HMX1, NR1H3, IRF3, CXXC1, PURA, HOXB7, STAT2, HMGA1, E2F2, FOXL1, MAX, FOXJ1, NPAS3, FOXP3, POU5F1B, UNCX, HOXD13, GFI1, E2F8, CIC, TFEC, MYOG, FUBP1, STAT6, ZNF75A, ZFHX2, NPAS2, TFAP2A, ZIC2, PRRX1, TEF, SOX8, OSR2, ENO1
Column: 41588_2026_2755_MOESM6_ESM.xlsx-TF_enrichment-Topic1_TF; 41588_2026_2755_MOESM6_ESM.xlsx-TF_enrichment-Topic2_TF; 41588_2026_2755_MOESM6_ESM.xlsx-TF_enrichment-Topic3_TF; 41588_2026_2755_MOESM6_ESM.xlsx-TF_enrichment-Topic4_TF; 41588_2026_2755_MOESM6_ESM.xlsx-TF_enrichment-Topic5_TF; and 40 more

Genes (109): HOXA13, RFX6, MAFK, HOXA9, PATZ1, ESRRA, TFEC, GATA5, BARX2, ATOH1, ZNF281, NR1I3, IRF4, CREB1, MSC, VDR, CDX1, HIVEP2, HNF1A, PAX5, RFX7, KLF3, DBP, DNMT1, NFATC2, ETS1, EBF1, CEBPA, HOXB9, IRF3, PBX1, NR5A2, RFX3, HNF4A, CDX2, NFATC1, MAFG, NFIC, MAF, MEF2C, PITX2, EOMES, HOXA6, ONECUT2, BCL6B, CEBPD, FOSL2, ESRRG, USF2, HOXB7, GATA6, ELF1, PITX1, NR1I2, NFIA, RARA, NRF1, MAFF, SOX4, POU2F2, FOXA2, ELK3, SPI1, MNX1, FOSL1, RUNX2, RORA, HOXA2, KLF5, NFATC4, SOX18, TEAD1, TCF3, NR6A1, HNF1B, NFKB2, TEF, TEAD3, MECP2, TCF21, HNF4G, NFIX, NR1D1, FOXP2, CREM, NR1H3, NR1H4, PPARA, GATA4, FOXA1, FOXA3, IRF9, FOXF1, FOXP4, FOXK1, TEAD4, IRF2, PRDM1, RUNX3, E2F5, HOXA11, NFYB, STAT2, PBX3, NFIB, NR2F6, RXRA, KLF4, SOX9
Column: 41588_2026_2755_MOESM6_ESM.xlsx-positive_TF_regulator-FLI1

Paper: PMC13649587 (part 15 of 16)
